Paper: PMC9886283 (part 210 of 238)
Gene lists read by software from the paper's tables and supplementary files (Rummagene). Names were converted to human gene symbols, whatever the organism studied; row order is not kept.

Column: Table1.XLSX-target_module_dn_symbol-Unnamed_169
Caption: Click here for additional data file
Genes (2467): A2M AAK1 AARS1 AARSD1 AATF ABCA3 ABCC10 ABCC6 ABCD2 ABCE1 ABCF2 ABCF3 ABHD6 ABITRAM ABLIM3 ACACA ACAD10 ACADSB ACADVL ACBD3 ACD ACE ACIN1 ACKR1 ACKR3 ACKR4 ACOT9 ACOX1 ACP1 ACSF2 ACSL5 ACTB ACTMAP ACTN1 ACTN3 ACTN4 ACTR1B ACVR1 ACVRL1 ADAM23 ADAMTS3 ADAMTS6 ADAMTSL4 ADAP1 ADAP2 ADAR ADARB1 ADCY6 ADD1 ADGRF5 ADH5 ADISSP ADO ADORA3 ADSL ADSS2 AFAP1 AFDN AFF4 AFG2B AFG3L2 AGK AGO4 AGTR1 AHCY AHI1 AHNAK AJAP1 AK4 AKAP10 AKAP5 AKAP7 AKIP1 AKR1B1 AKR1B10 AKR1C1 AKR1C3 AKR7A2 AKR7A3 AKT1 ALDH1A1 ALDH1B1 ALDH9A1 ALDOA ALG3 ALMS1 ALOX5AP AMIGO2 AMOT AMPD1 AMZ2 ANAPC1 ANAPC15 ANAPC5 ANGPTL4 ANKEF1 ANKRD1 ANKRD17 ANKZF1 ANP32B ANXA11 ANXA7 AP1AR AP2A2 AP2B1 AP2M1 AP2S1 AP3B2 AP3S1 AP4E1 AP4S1 AP5M1 AP5Z1 APEH APEX2 APH1B APMAP APRT AR ARB2A ARC AREL1 ARF3 ARF4 ARF5 ARF6 ARFGAP2 ARFIP2 ARG2 ARGLU1 ARHGAP12 ARHGAP24 ARHGAP32 ARHGAP33 ARHGAP4 ARHGDIB ARHGEF10L ARHGEF15 ARHGEF16 ARHGEF2 ARHGEF28 ARHGEF4 ARID3A ARID3B ARID5A ARL15 ARL2 ARL2BP ARL3 ARL6IP1 ARL6IP4 ARL6IP5 ARMC8 ARMCX1 ARMH3 ARNT2 ARPC1B ARPC5 ARPP19 ARRB1 ARSF ARVCF ASAP1 ASCC3 ASF1B ASH2L ASIC3 ASPM ATAD2 ATAD2B ATF1 ATF5 ATF6 ATF6B ATG101 ATG2A ATG4B ATIC ATMIN ATOSB ATP10B ATP1A1 ATP1B1 ATP1B3 ATP2A2 ATP2B1 ATP2C1 ATP5F1D ATP5IF1 ATP5MC3 ATP5MG ATP5MJ ATP6AP1 ATP6V0B ATP6V0E1 ATP6V0E2 ATP6V1A ATP6V1D ATP6V1F ATP7A ATP8A1 ATP8B2 ATR ATRAID ATXN10 ATXN2L AURKA AURKAIP1 AURKB B2M B4GAT1 BAALC BACE2 BAG3 BANF1 BAZ1A BBIP1 BBLN BBOF1 BBS4 BCAM BCAS3 BCKDHB BCL11B BDH1 BEGAIN BEX4 BFSP1 BHMT2 BICC1 BICDL1 BIK BIN1 BIRC5 BLCAP BLTP1 BLVRA BMI1 BMP5 BMS1 BNC1 BNC2 BNIP3L BORA BORCS6 BRAF BRD4 BRD8 BRD9 BRINP1 BRPF1 BRWD1 BTBD3 BTBD8 BTG1 BTN3A3 BUB1 BUB3 BUD23 BUD31 BZW1 C11orf24 C12orf43 C1D C1QBP C1S C2 C2orf68 C3 C3orf18 C3orf52 C5orf15 C8orf33 CA14 CA2 CABP1 CACNA1C CACNA1D CACNA1G CACNA2D1 CACNB3 CACNG2 CACTIN CADM3 CALCOCO1 CALCRL CALML4 CALR CAMK1D CAMK2G CAMK2N1 CAMKV CAMSAP2 CAND2 CAPN11 CAPN2 CAPNS1 CAPZA2 CAPZB CARD10 CARD8 CARF CARM1 CARTPT CASC3 CASK CASKIN2 CASQ1 CASS4 CAV1 CBFB CBR4 CBX3 CBX6 CBX8 CC2D1A CCDC134 CCDC25 CCDC51 CCDC59 CCDC85B CCDC86 CCDC92 CCHCR1 CCIN CCN1 CCN4 CCNA2 CCNB1IP1 CCNB2 CCNC CCND1 CCNE1 CCNF CCNJL CCNT1 CCR2 CCR4 CCT2 CCT5 CCT7 CD14 CD151 CD164 CD200 CD320 CD33 CD34 CD4 CD40 CD44 CD59 CD79B CD9 CD93 CD99 CDA CDC20 CDC25B CDC42 CDC45 CDCA3 CDCA4 CDH15 CDH22 CDK1 CDK16 CDK19 CDK4 CDK5R1 CDKL3 CDKN2A CDKN2AIP CDKN3 CDON CDT1 CENPF CENPM CEP131 CEP135 CEP15 CEP164 CEP170 CEP290 CEP295 CEP57 CEP72 CETN3 CFAP20 CFAP46 CFAP74 CFI CFLAR CHAC1 CHAF1A CHCHD3 CHERP CHFR CHIC2 CHKB CHM CHMP2A CHRDL1 CHRNB1 CHST15 CHSY1 CILP CIRSR CIT CITED1 CIZ1 CKAP2 CKLF CLCN2 CLCN6 CLEC10A CLEC7A CLIP1 CLK4 CLSTN1 CLTA CLTB CLTC CLU CMTM6 CNDP2 CNKSR2 CNNM3 CNNM4 CNOT7 CNOT9 CNR2 CNTN1 CNTN2 COA1 COA3 COA4 COASY COG4 COG7 COL18A1 COL1A1 COL4A5 COL9A1 COL9A2 COLEC11 COLGALT1 COMMD4 COMMD9 COPB2 COPG1 COPZ1 COQ3 COQ4 COQ8A COQ9 CORO1C COTL1 COX5A COX5B COX6B1 COX6C COX7A2 COX7C COXFA4 CP CPE CPNE3 CPSF4 CPT1A CPVL CRCT1 CRELD1 CREM CRHR1 CRK CROT CRY2 CRYZ CSAD CSE1L CSF1 CSF3 CSK CSNK1E CSNK1G1 CSNK1G2 CSNK2B CSRP1 CST3 CSTF2 CTDNEP1 CTNNAL1 CTNND1 CTPS1 CTR9 CTRL CTSB CTSC CTSD CTSS CUL2 CUL9 CUTC CWC25 CWH43 CX3CR1 CYC1 CYCS CYP1B1 CYP2E1 CYP4F12 CYP4F3 CYP7B1 DAAM2 DAG1 DALRD3 DAP3 DAPK2 DARS1 DAZAP2 DBF4 DBI DBN1 DBR1 DCAF10 DCAF11 DCBLD2 DCK DCLRE1C DCPH1 DCPS DCTD DCTN2 DCX DCXR DDAH2 DDB1 DDR2 DDX11 DDX46 DDX56 DECR1 DELE1 DENND2A DENR DEPP1 DFFA DGKA DGKZ DHCR7 DHRS1 DHRS7 DHRS9 DHX15 DHX35 DICER1 DIP2A DIPK1A DIRAS2 DIXDC1 DKC1 DKK1 DLAT DLD DLG3 DLG4 DMAC2 DMAC2L DMD DMPK DNAAF1 DNAH17 DNAH6 DNAI4 DNAJA1 DNAJA3 DNAJB1 DNAJB12 DNAJB5 DNAJC1 DNAJC10 DNAJC2 DNAJC28 DNAJC3 DNAJC7 DNASE1 DNASE1L3 DNM1 DNM1L DNM2 DNMT3A DNMT3B DOCK1 DOCK10 DOCK2 DOCK4 DOCK9 DOK2 DOK3 DPF3 DPH2 DPYSL2 DPYSL3 DR1 DRC4 DRC9 DROSHA DSC1 DSCC1 DSTYK DTL DTX3 DUSP1 DUSP11 DUSP12 DYM DYNC1I2 DYNC2I1 DYNLL1 DYNLT1 DYRK1A DYRK1B E2F2 E2F3 E2F5 E2F6 E4F1 EBLN2 EBP ECH1 ECHS1 ECI1 ECPAS EDA EDC4 EDEM3 EDN3 EDNRB EED EEF1A2 EEF1D EEF2 EEIG1 EFCAB11 EFCAB14 EFHD2 EFNA4 EFNB1 EGR3 EHMT1 EIF2AK1 EIF2B2 EIF2S2 EIF3D EIF3F EIF3I EIF3J EIF3K EIF4B EIF4G2 EIF4H EIF5 EIF5B ELAVL3 ELF1 ELF2 ELMO3 ELOVL1 ELP1 ELP4 EMC8 EMC9 EMILIN1 EML2 EN1 ENDOD1 ENG ENO1 ENOPH1 ENTPD7 ENTR1 EOLA2 EPB41L2 EPB41L4A EPB41L5 EPHA5 EPPK1 EPRS1 EPS15 EPS8 ERBB2 ERBB4 ERC1 ERCC1 ERF ERH ERI2 ERICH1 ERN1 ERO1A ERP29 ESD ESR2 ESRP1 ESRRA ETFA ETFB ETFDH ETV3 ETV7 EVC EVI2A EVPL EXOG EXOSC4 EXOSC7 EXOSC9 EXT1 EXTL1 EYA4 EZH1 EZH2 FABP3 FABP4 FABP5 FADS1 FAF2 FAHD2A FAM111A FAM149B1 FAM163A FAM168A FAM168B FAM193A FAM216A FAM222B FAM3A FAN1 FANCC FANCI FARP1 FASN FASTK FASTKD4 FAT2 FAU FBXL18 FBXL6 FBXL7 FBXO21 FBXO46 FBXO5 FBXO7 FCER1A FCER1G FCGR3B FDFT1 FEN1 FEZ2 FFAR3 FGF9 FGFR2 FGR FHL2 FHL5 FIG4 FILIP1L FIS1 FKBP10 FKBP11 FKBP14 FKBP15 FKBP3 FKBP4 FKBP9 FKTN FLAD1 FLII FLNB FLNC FLOT2 FLT1 FLT4 FNTA FOLR3 FOSB FOXD2 FOXF1 FOXF2 FOXI1 FOXJ3 FOXN1 FOXO4 FPGS FPR1 FRMPD4 FSD1 FSTL1 FUT1 FUT2 FUT3 FUT9 FXR2 FXYD1 FYCO1 FZD3 FZD9 G3BP1 G6PC3 G6PD GAB1 GABRA4 GABRD GAL3ST4 GALNT1 GALNT14 GAN GAPVD1 GAR1 GATA6 GATD3 GBE1 GBX2 GCA GCC1 GCKR GCLM GDAP1 GDAP1L1 GDAP2 GDF10 GDF15 GDPD3 GEMIN2 GEMIN6 GFER GFUS GGCX GGNBP2 GID4 GID8 GINS1 GINS2 GINS3 GLB1 GLB1L2 GLI2 GLOD4 GLRX GLRX3 GLT8D1 GLYAT GLYR1 GMFB GMPR GNA11 GNAI3 GNAS GNG11 GNG12 GNG5 GNPDA1 GNRH1 GOLGA4 GOLGA7 GOLIM4 GOT2 GPC5 GPD1 GPLD1 GPN1 GPN2 GPR137 GPR3 GPR37 GPR37L1 GPR39 GPRC5A GPT GRAP GRAP2 GRB14 GRIA4 GRIK4 GRIK5 GRIN1 GRK4 GRM1 GRPEL1 GSDMB GSE1 GSK3B GSPT1 GSPT2 GSTA1 GSTA4 GSTM5 GTF2A2 GTSE1 GYG1 GYPC GYS2 GZMK GZMM H1-2 H2AC6 H2BC9 H6PD HACD1 HACD2 HAND2 HCFC1 HCFC2 HCLS1 HDAC5 HDAC7 HDHD5 HEATR3 HERC4 HES2 HEY2 HGSNAT HIC1 HIC2 HIF1A HIGD1A HIGD1B HJURP HK1 HK2 HK3 HLTF HMG20B HMGB1 HMGCL HMGN1 HMGN2 HMGN5 HMGXB3 HMMR HMOX1 HNRNPA1 HNRNPA2B1 HNRNPA3 HNRNPD HNRNPF HOMER1 HOXB2 HOXB7 HOXD3 HOXD9 HPCA HPF1 HPGD HPGDS HPRT1 HPS1 HPS6 HPSE HPSE2 HRAS HSBP1 HSD11B1 HSD17B10 HSD17B14 HSF2 HSF4 HSP90AA1 HSP90B1 HSPA13 HSPA14 HSPA1A HSPA1L HSPA4 HSPA4L HSPA6 HSPA8 HSPB7 HSPB8 HSPD1 HSPE1 HTATSF1 HYAL4 IBTK ICAM3 ICAM5 ICMT ICOSLG ID4 IDI1 IDS IFIT5 IFRD2 IFT38 IFT52 IFT70A IFT74 IGBP1 IGFBP4 IKZF2 IL10 IL10RA IL20RA IL22RA1 IL2RG IL36G ILF3 ILK ILKAP IMPA1 IMPA2 IMPDH2 INKA2 INSIG2 INTS1 INTS11 INTS3 INTS8 INVS IQCB1 IQCK IQGAP1 IRAK3 IRF2BP1 IRS1 ISCU ISG20 IST1 ITFG1 ITGA1 ITGA3 ITGA5 ITGA8 ITGA9 ITGAE ITGAM ITGB1 ITGB1BP1 ITGB5 ITGB6 ITGB7 ITIH2 ITK ITM2A ITPKB ITSN1 ITSN2 JADE1 JADE3 JAG2 JHY JMJD4 JMJD6 JPT1 JTB JUN KANK2 KANK3 KAT5 KAT7 KAT8 KATNIP KCNA1 KCNB1 KCNC4 KCNH6 KCNJ6 KCNJ8 KCNK12 KCNK2 KCNMA1 KCNMB2 KCTD3 KDELR2 KDELR3 KDM1A KDM2A KDM3A KDM3B KDM4C KDM5C KDM6B KDR KHDRBS1 KIF11 KIF15 KIF17 KIF18B KIF20A KIF22 KIF2C KIF3B KIF5B KIFBP KIN KITLG KLC1 KLF8 KLHL12 KLHL18 KLHL20 KLHL7 KLK11 KLK12 KLK13 KLK7 KLRD1 KPNB1 KRAS KRT10 KRT16 KRT23 KRT32 KRT9 L3MBTL1 LAGE3 LAMB1 LAMP2 LAMP5 LAMTOR2 LANCL2 LAP3 LAPTM4B LARP1 LARP4 LARS1 LAX1 LBR LCK LCOR LDHB LEF1 LEP LETMD1 LGALS8 LHX6 LIG1 LILRB3 LILRB5 LIN7A LLGL1 LMO3 LMTK2 LNPEP LONRF3 LOXL1 LPAR6 LPCAT1 LPCAT4 LPGAT1 LPP LRBA LRCH3 LRFN3 LRP10 LRP2 LRPAP1 LRRC40 LRRC8E LRRN2 LRRTM4 LSAMP LSM14A LSM2 LSM3 LSM4 LSM6 LSM8 LSP1 LTB4R LTBP2 LTBP4 LUC7L2 LUZP2 LY6G5C LZTFL1 LZTR1 M6PR MACF1 MACO1 MAD2L1 MAD2L1BP MAK16 MALT1 MAN2B1 MANEA MAP1B MAP2 MAP2K3 MAP2K4 MAP3K12 MAP3K2 MAP3K7CL MAP4K5 MAPK1 MAPK13 MAPK3 MAPK7 MAPK8 MAPK8IP2 MAPKAP1 MAPKAPK2 MAPRE1 MAPRE2 MAPRE3 MARK1 MAST2 MAT2B MAU2 MAZ MBD1 MBD2 MBOAT7 MBTD1 MBTPS1 MBTPS2 MCCC1 MCF2 MCM10 MCM3 MCM4 MCM5 MCM6 MCOLN3 MCPH1 ME3 MEAK7 MECP2 MED1 MED13 MED21 MED22 MED23 MED24 MED25 MED28 MED6 MED8 MEF2A MEGF6 MELK MEPCE METAP1 METTL17 METTL3 METTL4 METTL5 MFAP1 MFAP2 MFNG MGAT2 MIA2 MICA MICB MID1IP1 MID2 MIF MIS18A MKI67 MKLN1 MKNK2 MKRN2 MLEC MLLT11 MLST8 MMD MMP17 MMP27 MMP28 MMP9 MNAT1 MNDA MOBP MOG MORC3 MORF4L1 MOSPD1 MPDZ MPHOSPH6 MPHOSPH9 MPP2 MPPED2 MPRIP MPZL1 MPZL2 MROH7 MRPL12 MRPL16 MRPL19 MRPL20 MRPL24 MRPL28 MRPL3 MRPL4 MRPL42 MRPL48 MRPS11 MRPS14 MRPS16 MRPS2 MRPS22 MRPS33 MRPS34 MRPS35 MS4A1 MSANTD2 MSH2 MSH3 MSMO1 MSR1 MSRB2 MTAP MTCH2 MTDH MTERF3 MTHFD1 MTHFD2 MTHFD2L MTIF2 MTMR4 MTMR6 MTO1 MTR MTRR MTSS1 MVD MXRA7 MYBL2 MYBPC3 MYC MYG1 MYH10 MYH11 MYH9 MYL12B MYL6B MYO6 MYOZ1 N4BP2L2 NAA35 NAA50 NAALAD2 NACA NAP1L4 NASP NAT10 NBAS NBL1 NBPF10 NCAPD2 NCAPG NCAPG2 NCAPH NCKAP1 NCOR1 NDC80 NDEL1 NDFIP1 NDN NDST3 NDUFA3 NDUFA6 NDUFA8 NDUFA9 NDUFAB1 NDUFAF4 NDUFB1 NDUFB11 NDUFB6 NDUFC1 NDUFS4 NDUFS6 NDUFS8 NEDD9 NEK2 NEK3 NEK4 NELFB NET1 NFATC4 NFKBIB NFKBIE NFKBIL1 NGF NGFR NHP2 NIF3L1 NIPAL2 NIPBL NIT1 NKAPD1 NKX3-1 NMB NME4 NME5 NME6 NME7 NMT1 NNT NOAZFP NOD1 NOL11 NOL8 NONO NOP10 NOP2 NOTCH4 NOX4 NPC2 NPDC1 NPHP4 NPLOC4 NPM1 NPM3 NPRL3 NPTX2 NR3C1 NR4A1 NRDC NRDE2 NRIP1 NSF NSL1 NT5C NTAN1 NTF3 NTRK3 NUCB1 NUCKS1 NUDCD3 NUDT15 NUDT2 NUP107 NUP155 NUP188 NUP42 NUP43 NUP54 NUP85 NUP88 NUP93 NUP98 NUSAP1 NVL NXT1 OAT OAZ1 OGDHL OGFOD1 OGFR OIP5 OMG OR12D2 OR12D3 ORAI3 ORC2 ORC5 OSBPL10 OSBPL8 OSBPL9 OSGIN2 OSTM1 OXA1L OXSM P2RX1 P2RX7 P2RY2 P3H3 P4HA1 P4HA2 P4HB PACSIN2 PADI2 PAK4 PAK5 PALLD PALM PAM16 PAMR1 PAPSS1 PARD6A PARP1 PAX3 PAXIP1 PBX2 PCBD1 PCBP4 PCCB PCDH12 PCDH7 PCDH8 PCDHA9 PCDHB12 PCDHB6 PCF11 PCGF1 PCK2 PCLAF PCM1 PCMT1 PCNA PCNX2 PCYT1A PDCD5 PDCD6 PDE10A PDE3B PDE4A PDE4DIP PDE7B PDE9A PDGFD PDGFRB PDIA2 PDIA6 PDLIM2 PDLIM4 PDLIM7 PDPR PDYN PDZD7 PEBP1 PEF1 PEG10 PEPD PEX13 PEX19 PEX7 PFDN4 PFKFB1 PFN1 PFN2 PGAM1 PGD PGM1 PGM5 PGRMC1 PHB1 PHC3 PHGDH PHKA2 PHYH PICK1 PIGF PIGN PIK3C2G PIK3R5 PILRA PIN1 PIP4K2B PIP5K1A PITPNA PITPNC1 PKM PKN1 PKP3 PLA2G15 PLA2G4A PLA2G5 PLAAT3 PLBD1 PLCD1 PLEC PLEKHA6 PLEKHB2 PLEKHF2 PLK1 PLK3 PLP1 PLPPR1 PLVAP PLXNB1 PLXNB3 PMM2 PMPCB PNMA1 POLA2 POLD3 POLD4 POLR1C POLR1E POLR2A POLR2D POLR2F POLR2G POLR2I POLR2L POLR3B POLR3D POLR3E PON3 POP5 POPDC2 POU3F3 POU6F1 PPA1 PPA2 PPAT PPIA PPID PPIE PPIH PPIL2 PPIP5K1 PPP1CA PPP1CC PPP1R12B PPP1R15A PPP1R17 PPP1R2 PPP1R26 PPP1R37 PPP1R3C PPP2R2A PPP2R3A PPP2R3C PPP2R5E PPP3CB PPP3CC PPP4R2 PPRC1 PPT2 PPWD1 PRAMEF10 PRC1 PRDM10 PRDM2 PRDM5 PRDX1 PRDX4 PRDX6 PRELP PRKAA1 PRKAB2 PRKACA PRKAG1 PRKAR1A PRKAR2B PRKCG PRKCSH PRKG1 PRKRA PRMT5 PROCR PROS1 PRPF19 PRPF38B PRPF39 PRR13 PRR14 PRR16 PRR7 PRRC2A PRRX2 PRSS53 PRUNE1 PRUNE2 PSAP PSD3 PSEN1 PSIP1 PSMA3 PSMA4 PSMA7 PSMB1 PSMB3 PSMB7 PSMB8 PSMC1 PSMC6 PSMD11 PSMD12 PSMD13 PSMD2 PSMD3 PSMD4 PSMD8 PSMD9 PSME2 PSME3 PSMG1 PSMG2 PSTPIP1 PTBP1 PTBP3 PTDSS1 PTGES2 PTGIS PTK2 PTK2B PTMA PTN PTPN1 PTPN11 PTPN18 PTPN21 PTPN22 PTPN4 PTPRCAP PTPRE PTPRF PTPRH PTPRK PTPRM PTRH2 PTS PTTG1 PUF60 PUM2 PUS1 PUS3 PXDN PYCARD PYGO1 QDPR QSER1 QTGAL QTRT1 QTRT2 R3HCC1 R3HCC1L RAB11A RAB11FIP5 RAB1B RAB25 RAB26 RAB36 RAB4A RAB5A RABGAP1L RAC1 RACK1 RAD51 RAD51AP1 RAD54L RAE1 RAF1 RALA RALY RAPGEF3 RASAL2 RBBP7 RBFOX2 RBM14 RBM15 RBM15B RBM22 RBM42 RBMS3 RCHY1 RCN2 RDH11 RECQL4 RECQL5 REEP1 REEP4 REEP5 RELA REM1 RER1 RETREG3 RFC4 RFWD3 RGCC RGS11 RGS16 RGS17 RGS19 RGS6 RHBDL1 RHOT2 RIOX2 RLIG1 RNASE1 RNASEH2A RNASEL RNF10 RNF111 RNF114 RNF141 RNF167 RNF208 RNF25 RNF4 RNPEP RNPEPL1 ROR2 RPA1 RPAP1 RPAP2 RPH3AL RPL11 RPL12 RPL14 RPL15 RPL17 RPL18 RPL19 RPL23A RPL24 RPL27 RPL28 RPL34 RPL35 RPL36 RPL36AL RPL37 RPL4 RPL41 RPL6 RPLP0 RPLP1 RPP30 RPRD1A RPS12 RPS14 RPS24 RPS25 RPS27 RPS27A RPS27L RPS29 RPS4X RPS4Y1 RPS6 RPS6KA1 RPS6KA3 RPS7 RPSA RPUSD2 RRAGA RRP1 RRP15 RRP1B RRP7A RRP9 RSAD1 RTCB RTRAF RUBCN RUFY1 RUNDC3A RUNDC3B RUNX2 RWDD2A RXRA RXRG RYBP RYK RYR3 S100A13 S100A2 S100A3 S100A6 S100PBP S1PR5 SAC3D1 SACS SAE1 SAMD14 SAMM50 SAP130 SAP18 SARDH SASH1 SBF1 SBNO1 SCAF8 SCAND1 SCAP SCARB1 SCARB2 SCARF1 SCCPDH SCD SCG2 SCGB1D2 SCN2B SCN3A SCNN1D SCRG1 SDAD1 SDC2 SDC4 SDF2 SDHC SEC16A SEC22A SEC23B SEC24B SEC31B SEC61A1 SEC61G SECISBP2 SECISBP2L SEH1L SELENOW SEMA3C SEMA4D SERF2 SERGEF SERINC3 SERPINB1 SERPINB13 SERPINB6 SERPINB9 SERPINE2 SET SETD1A SETD1B SETD2 SETD5 SETDB1 SEZ6L SF3A1 SF3B4 SFPQ SFRP4 SFRP5 SGCB SGCD SGCG SH2B2 SH2D2A SH2D3A SH3BGRL SH3BGRL3 SH3PXD2A SH3TC1 SH3YL1 SHB SHLD2 SHMT1 SHMT2 SHOC2 SIAH1 SIGLEC7 SIGMAR1 SIM1 SIN3B SIPA1 SIRT4 SIRT7 SIT1 SIX1 SKIC2 SKIC3 SKIC8 SLAMF7 SLC11A2 SLC14A2 SLC15A3 SLC16A5 SLC17A5 SLC1A4 SLC22A3 SLC22A5 SLC24A2 SLC25A10 SLC25A14 SLC25A32 SLC25A38 SLC25A4 SLC25A46 SLC25A6 SLC26A2 SLC29A1 SLC2A1 SLC2A11 SLC2A3 SLC2A4RG SLC2A9 SLC35B1 SLC35D2 SLC35F2 SLC49A3 SLC4A3 SLC52A1 SLC66A2 SLC6A1 SLC6A12 SLC6A16 SLC7A10 SLC8A1 SLC9A2 SLC9A5 SLC9A7 SLCO1A2 SLF2 SLITRK3 SMARCA4 SMARCC1 SMARCE1 SMC2 SMC3 SMC4 SMG1 SMG6 SMG8 SMG9 SMPD1 SMTN SNAP29 SNF8 SNIP1 SNPH SNRNP25 SNRNP40 SNRPA1 SNRPB SNRPB2 SNRPD2 SNRPD3 SNRPF SNRPG SNTA1 SNU13 SNUPN SNX11 SNX13 SNX16 SNX17 SNX24 SNX3 SNX6 SNX7 SOD1 SORCS3 SOX12 SOX17 SOX21 SOX4 SPARC SPARCL1 SPART SPATS2L SPC25 SPDL1 SPEG SPHK1 SPIDR SPN SPOCK3 SPOP SPRED2 SPRING1 SPRY2 SPSB1 SPTAN1 SPTB SPTBN2 SPTLC1 SPX SREBF2 SREK1IP1 SRM SRP54 SRP72 SRPRB SRPX SRRM1 SRRM2 SRSF4 SRSF7 SSB SSBP1 SSNA1 SSR1 ST3GAL5 ST3GAL6 ST7 ST8SIA3 STAMBP STC2 STEAP1B STIMATE STK17A STK25 STK26 STK3 STK38L STK39 STMN1 STMN3 STOML1 STON1 STRADA STRN STX4 STX6 STXBP2 STXBP5L SUCLG1 SUGCT SULF1 SULT4A1 SUPT20H SUPT3H SUPV3L1 SUSD4 SUV39H1 SUZ12 SVEP1 SVIL SYK SYMPK SYNCRIP SYNE2 SYNRG SZT2 TACC3 TAF1C TAF5 TAF6L TAL1 TALDO1 TANC2 TARBP2 TBC1D4 TBC1D5 TBCB TBCE TBKBP1 TBL1X TBP TBX5 TCEA2 TCEAL2 TCERG1 TCF20 TCF7 TCF7L1 TCIRG1 TCOF1 TDP1 TDRKH TEAD3 TECR TEF TEP1 TET3 TEX10 TFG TFIP11 TFPI TFPI2 TGFB1 TGFB1I1 TGFBR3 TGM2 TGS1 THAP12 THG1L THOC5 THTPA THY1 TIAM1 TIE1 TIMELESS TIMM13 TIMM9 TIMP1 TIMP2 TIPARP TJAP1 TJP2 TK1 TKT TLE1 TLE4 TLE5 TLK1 TLK2 TM2D3 TM4SF1 TM9SF3 TMBIM4 TMBIM6 TMCO1 TMED10 TMED2 TMED3 TMEFF1 TMEM106C TMEM11 TMEM123 TMEM127 TMEM131 TMEM140 TMEM147 TMEM14A TMEM158 TMEM160 TMEM165 TMEM176B TMEM259 TMEM267 TMEM33 TMEM38B TMEM43 TMEM50B TMEM51 TMEM74B TMEM94 TMEM97 TMPO TMSB10 TNFAIP2 TNFRSF10B TNFRSF11A TNFRSF12A TNFRSF14 TNFRSF17 TNFSF13 TNFSF14 TNFSF15 TNIK TNK1 TNNI3K TNNT2 TNPO1 TNRC6B TOM1L1 TOP2A TOP3A TP73 TPI1 TPK1 TPM1 TPR TPST2 TPX2 TRAM2 TRAP1 TRAPPC10 TRAPPC3 TRAT1 TRIAP1 TRIB2 TRIB3 TRIM13 TRIM28 TRIM3 TRIM32 TRIM44 TRIM45 TRIM46 TRIP13 TRMT1 TRMT11 TRMT112 TRMT2A TRO TROAP TRPC6 TRPM1 TRPS1 TSC22D1 TSFM TSGA10 TSHZ2 TSKS TSKU TSLIG2 TSLIG3A TSNAX TSNAXIP1 TSPAN3 TSPAN4 TSPAN6 TSPAN7 TSPO TSPYL1 TSPYL5 TSR2 TTC1 TTC12 TTC19 TTC22 TTC31 TTLL4 TTYH1 TUBA1A TUBA4B TUBB TUBB3 TUBB6 TUFM TUSC2 TWF2 TWIST1 TXLNA TXLNG TXN TXNDC9 TXNL4A TXNRD1 TYMS TYRO3 U2AF1 U2AF2 UBA2 UBAC1 UBAP1 UBB UBE2A UBE2C UBE2N UBE2S UBE2Z UBE3C UBL3 UBR7 UBXN2B UCHL1 UCP3 UFL1 UGDH UMPS UNC50 UPF3A UQCR10 UQCRB URB2 URM1 USE1 USF2 USO1 USP22 USP27X USP33 USP39 USP7 UTP18 UTP3 VAC14 VAMP4 VASH1 VAT1 VAV1 VAV2 VDAC1 VGF VHL VIM VIPAS39 VKORC1 VOPP1 VPS16 VPS26C VPS28 VPS4B VPS72 VRK1 VSNL1 VSTM4 VTI1B VWA5A WAC WASHC3 WDCP WDR1 WDR13 WDR18 WDR26 WDR3 WDR46 WDR48 WDR62 WDR70 WDR74 WDR82 WIZ WNT5A WNT6 WSB2 WT1 WWC1 WWC2 WWTR1 XBP1 XCL1 XPNPEP3 XPO1 XPO7 XRCC5 XRCC6 YBX3 YEATS4 YIF1A YIPF2 YIPF3 YIPF5 YKT6 YLPM1 YTHDF2 YWHAB YWHAE YY1 ZBP1 ZBTB11 ZBTB38 ZBTB39 ZBTB5 ZBTB7B ZC3H13 ZC3H7A ZDHHC24 ZDHHC4 ZFHX3 ZFP64 ZFPL1 ZFR2 ZHX3 ZKSCAN3 ZMPSTE24 ZMYM2 ZMYND10 ZNF112 ZNF117 ZNF132 ZNF142 ZNF143 ZNF146 ZNF154 ZNF174 ZNF197 ZNF225 ZNF250 ZNF264 ZNF280B ZNF32 ZNF324 ZNF331 ZNF334 ZNF365 ZNF394 ZNF395 ZNF415 ZNF423 ZNF428 ZNF430 ZNF442 ZNF467 ZNF468 ZNF506 ZNF512B ZNF544 ZNF550 ZNF562 ZNF580 ZNF629 ZNF672 ZNF688 ZNF706 ZNF75D ZNF76 ZNF783 ZNF787 ZNF804A ZNF821 ZNF84 ZNHIT3 ZW10 ZWILCH ZXDC
